Source: Rummagene, which extracts columns of genes from supplementary tables. Genes are given as human symbols even where the study used another organism, and not in the table's order.

Genes (1082): A4GNT, ABCB6, ABCC4, ABHD3, ABHD5, ABHD6, ABO, ABRA, ABTB1, ACAA1, ACAD11, ACADL, ACKR1, ACKR4, ACOX2, ACOXL, ACSL3, ACSM1, ACSM5, ACTR8, ACTRT2, ADAD2, ADAM12, ADAMTSL1, ADCY4, ADCYAP1, ADGRL4, ADIPOQ, ADIRF, ADRA2A, AGA, AGBL3, AGK, AGPAT2, AGXT, AHCYL2, AHSG, AK8, AKAP5, AKAP7, ALG11, ALG14, ALS2CL, AMBN, AMBRA1, AMTN, ANAPC1, ANKRA2, ANKRD1, ANKRD2, ANKRD33B, ANKRD45, ANKZF1, ANO3, ANO5, ANO7, ANTXRL, ANXA13, ANXA3, AREG, ARG1, ARHGAP1, ARHGAP18, ARHGAP19, ARHGEF16, ARHGEF28, ARL6IP6, ARL8B, ARMC8, ARPC1A, ARPC1B, ART3, ASB4, ASB5, ASIC4, ASTE1, ATG13, ATG4B, ATG9A, ATL3, ATP1A2, ATP2A1, ATP2C1, ATP2C2, ATP7B, AUTS2, AVPI1, B3GAT3, BASP1, BBOX1, BCKDHB, BCL10, BCL2, BCL2L11, BCL6, BFSP2, BMP3, BMPR1A, BNIP3, BOK, BORA, BSCL2, BTC, BTF3, BUD31, CA5A, CABLES1, CABS1, CABYR, CACHD1, CACNA1D, CACNA1E, CACNA2D3, CACUL1, CADM3, CALD1, CARD9, CASQ1, CBLN3, CCDC12, CCDC172, CCDC187, CCDC27, CCDC30, CCDC34, CCDC51, CCDC93, CCL20, CCN1, CCN2, CCN4, CCNYL1, CCP110, CCR9, CCRL2, CD19, CD226, CD34, CD48, CD55, CD84, CDC25A, CDC42BPA, CDCP1, CDH12, CDH13, CDH18, CDH19, CDH6, CDK5R2, CDKL2, CDV3, CEL, CELF4, CENPL, CEP104, CEP162, CETN1, CFAP144, CFAP20DC, CFAP299, CFAP45, CFAP57, CFAP65, CFAP69, CGGBP1, CHAT, CHCHD5, CHDH, CHL1, CHMP2B, CHN2, CHP2, CHPF, CHRM1, CHRM4, CHURC1, CISD1, CITED4, CKAP2, CKAP2L, CLDN18, CLDN19, CLEC16A, CLEC3A, CLEC5A, CLMN, CLSTN1, CLUL1, CMC1, CNN3, CNOT4, CNOT6L, CNOT9, CNPPD1, CNTN3, CNTN4, COG7, COL14A1, COL24A1, COL26A1, COL6A5, COL6A6, COL7A1, COLEC12, COPA, COQ8A, CPA6, CPNE4, CPO, CPQ, CPS1, CPVL, CRBN, CREB1, CREB3L1, CREB5, CRIPTO, CRISP1, CROCC2, CRTAC1, CRYBA2, CRYGS, CSKMT, CSMD1, CSMD3, CSPG5, CSTF2T, CTBS, CTDSPL, CTIF, CTNNBIP1, CTNND2, CTPS1, CUX1, CXCL10, CXCL11, CXCL6, CXCL8, CXCL9, CXCR6, CYREN, D2HGDH, DARS2, DAW1, DBR1, DCAF8, DCK, DCT, DCTN5, DDAH1, DDX18, DEFB108B, DEFB109B, DEFB113, DEFB114, DENND11, DENND6A, DEPDC1, DEPTOR, DES, DFFB, DGKG, DGKZ, DICER1, DIPK1B, DIRAS3, DIS3, DKK3, DLEC1, DNAAF1, DNAAF11, DNAH8, DNAI3, DNAJB11, DNAJB2, DNAJB4, DNAJC13, DNASE1L3, DNASE2B, DNLZ, DOCK1, DOCK10, DPP4, DPYSL4, DRGX, DROSHA, DSEL, DTYMK, DYNC1I1, DYNLT1, DZIP1L, EARS2, EBF1, EBNA1BP2, ECHDC1, EDEM1, EDN2, EGFL7, EIF3A, EIF4A2, ELF2, ELOC, ELOVL4, ELOVL5, ELP6, EML3, ENAM, ENO4, ENOSF1, ENPP1, ENPP3, ENPP6, ENTR1, EOMES, EPB41L2, EPC2, EPGN, EPHA4, EPHA6, EPM2A, ERBB4, ERCC6, EREG, ERN2, ESCO1, ESR2, ESRRG, ETV5, EXO5, EXOSC1, EZR, F3, FAM107A, FAM135B, FAM170B, FAM180A, FAM204A, FAM237B, FAM240A, FAM240C, FAM25A, FAM3D, FAM91A1, FANCF, FARP2, FARSB, FBLN7, FBXL7, FBXO30, FBXO32, FBXW12, FCER1A, FER1L6, FETUB, FEV, FIBIN, FIGN, FLNB, FMN2, FMNL2, FNDC1, FOXD1, FOXJ3, FOXO6, FRAS1, FRAT1, FRAT2, FRMD4B, FUBP1, FYCO1, G3BP2, GABRA2, GABRG1, GAL3ST2, GALNT3, GALNT5, GANAB, GAS2, GATA6, GBGT1, GCA, GCG, GCLC, GDAP1, GDE1, GDF10, GDF2, GFI1B, GFRAL, GGA2, GIPC2, GLB1L, GLP1R, GLS, GLUD1, GMPPA, GNG3, GNG5, GOLGA4, GOLGA7B, GP2, GPC6, GPD2, GPM6A, GPR139, GPR180, GPR35, GPR52, GPRC5B, GPRIN2, GPSM1, GPX2, GREB1L, GREM2, GRID1, GRM1, GRSF1, GSC, GSG1L, GSPT1, GTF2A1, GTF3C1, GTF3C5, GTPBP10, GUCA2A, GUCA2B, GXYLT2, HARBI1, HAS2, HCRTR2, HDHD2, HEY1, HIBADH, HIBCH, HIVEP3, HMGCLL1, HNRNPUL2, HOGA1, HRG, HRH4, HSBP1, HSDL1, HSPA12A, HSPA2, HTD2, HTR1F, HTR7, IER3IP1, IFI44L, IFIH1, IFT22, IGFBP2, IGFBP5, IGSF8, IGSF9, IHH, IL12B, IL17RB, IL1A, IL1B, IL1RN, IL36RN, IL38, IL5RA, IMPACT, ING5, INHA, INPP1, INPP5E, INSIG2, INSYN2A, INTS5, INTS7, IP6K2, IPMK, IQCK, IRF2, ITGA9, ITGB6, JADE2, JAKMIP3, JAZF1, JCHAIN, JPH1, JPH3, KANSL1L, KATNAL2, KBTBD8, KCNB2, KCNE4, KCNG4, KCNH7, KCNJ10, KCNJ9, KCNK16, KCNK17, KCNK18, KCNK5, KCNQ3, KCNQ4, KCTD6, KDSR, KHDRBS3, KHNYN, KIAA0408, KIAA1328, KIF1A, KIF1B, KIF5C, KIF6, KIF9, KLF12, KLF5, KLF7, KLHDC4, KLHL18, KLHL20, KLHL31, KLHL38, KNG1, KNOP1, KPNA7, LACTB2, LAMA2, LANCL1, LARS2, LAT, LDB3, LGALS12, LGR4, LIMD1, LITAF, LOXHD1, LPAR3, LPGAT1, LRATD2, LRIG1, LRRC1, LRRC2, LRRC27, LRRC47, LRRC7, LRRN4CL, LTB4R, LTB4R2, LTF, LTV1, LUZP2, LY96, LYPD6, LYPD6B, LZIC, LZTFL1, MAB21L4, MAP4, MARCHF11, MARCHF6, MARVELD1, MASP1, MAX, MBTPS1, MCM2, MCOLN2, MCOLN3, MDK, MED23, MEGF6, MERTK, METTL21A, MFSD6, MGAM, MGLL, MIB1, MICAL2, MIGA1, MITF, MKLN1, MLYCD, MMRN2, MMS19, MOB1B, MOGAT1, MORN4, MOXD1, MRAP2, MRAS, MRPL1, MRPL13, MRPL3, MSC, MTA2, MTCL3, MTERF3, MTERF4, MTHFD1, MTHFD2L, MTPN, MUC15, MUC7, MYC, MYD88, MYL1, MYL10, MYO10, MZT1, NAA15, NAAA, NAB1, NANOS1, NBEAL2, NCAM2, NCKIPSD, NCOA2, NCSTN, NDUFAB1, NDUFC1, NECAB2, NEIL3, NEK11, NEK2, NEK3, NEK5, NEMP2, NEU4, NEXN, NFATC4, NFYC, NHEJ1, NHLH1, NME6, NME9, NMNAT1, NOCT, NOTCH1, NPHP3, NPTX2, NRF1, NRG3, NSMAF, NTAQ1, NUDT16, NUDT7, NUF2, NUP205, NXF1, NYAP2, NYNRIN, OBSL1, ODAPH, OGDHL, OPN4, OSBPL1A, OSBPL6, OSGIN1, OXR1, OXSR1, P3H1, PALB2, PARM1, PARVA, PASK, PAX3, PAX8, PCDH15, PCGF5, PDAP1, PDCD1, PDE11A, PDHB, PDILT, PDK4, PDZD2, PEA15, PEX19, PFKFB4, PGAM1, PGD, PGK2, PHACTR2, PHF20L1, PHF21A, PHLPP1, PI4K2A, PIAS2, PIBF1, PIGK, PIGM, PIK3CD, PIK3R4, PKIA, PLA2R1, PLAAT5, PLAGL1, PLCD1, PLCD4, PLEKHG3, PLK1, PLXNA1, PLXNA2, PLXNA4, PLXNB1, PMPCA, PNLIPRP1, PNLIPRP3, PNO1, PODXL, PODXL2, POLR1B, POLR2G, PON1, POU1F1, PPCS, PPEF2, PPIH, PPP1R36, PPP1R7, PPP1R9A, PPP2R2D, PPP4R2, PRDM11, PRDM14, PRDM16, PRKACB, PRKAG3, PRKAR2A, PRKCB, PRKG1, PRKG2, PRLHR, PRM3, PRPF40A, PRSS37, PSD4, PSEN2, PSMD14, PTCD1, PTCHD4, PTDSS1, PTGFR, PTH1R, PTPN23, PTPRK, PTPRM, PTPRN, PWWP2B, PXK, RAB15, RAB33B, RABEP2, RABGAP1L, RALGDS, RASGEF1B, RASSF6, RBBP8, RBFOX1, RBM45, RBMS1, RBP3, RBP7, RC3H1, RCHY1, RD3, RDH10, RESP18, RETREG2, RFC4, RGS7, RIMKLA, RIMS3, RIPK3, RMI2, RND3, RNF145, RNF146, RNF25, ROBO1, ROBO2, ROCK1, ROM1, ROPN1L, ROR1, RPE65, RPF1, RPL7, RPP14, RPP30, RRP12, RSL1D1, RSPH3, RSPO3, RTN3, RTP1, RTP2, RTP3, RTP5, RTTN, RUFY3, RWDD3, RWDD4, SACK1B, SACM1L, SAMD13, SAYSD1, SBK1, SBSPON, SCMH1, SCN7A, SCN9A, SCNN1B, SDAD1, SDC2, SDR39U1, SEC16A, SEL1L, SELENOK, SEPTIN2, SERPINC1, SETBP1, SETD2, SETD7, SF3B5, SFRP5, SGPP2, SHISA5, SHLD2, SHOC2, SHPRH, SHQ1, SHTN1, SKOR2, SKP1, SLA, SLAMF1, SLAMF6, SLAMF8, SLAMF9, SLC13A4, SLC17A6, SLC18A3, SLC20A1, SLC22A13, SLC22A6, SLC22A8, SLC23A3, SLC25A26, SLC2A1, SLC30A1, SLC35D4, SLC38A8, SLC39A10, SLC3A2, SLC44A3, SLC4A10, SLC4A3, SLC5A12, SLC6A20, SLC7A5, SLFNL1, SLITRK6, SMAD2, SMAP2, SMARCC1, SMIM1, SMKR1, SMO, SMURF1, SNAPC4, SNCG, SNED1, SNN, SNRPD1, SNTB1, SOCS1, SOCS6, SORCS3, SOX14, SOX21, SPACA9, SPATA1, SPATA4, SPCS3, SPEG, SPEGNB, SPINDOC, SPNS1, SPTA1, SPTB, SSBP1, SST, ST6GAL1, ST6GALNAC3, ST6GALNAC5, ST8SIA5, STAM2, STAT1, STAT4, STAU2, STEAP1, STEAP2, STK16, STK25, STK32C, STK36, STMN2, STMP1, STON2, STOX2, STRA8, STRIP2, STX11, STX5, STX7, STXBP6, SYDE2, SYNE2, SYNE3, SYT13, SYTL3, TAF1C, TAF6L, TAGLN2, TANK, TAS2R3, TAS2R38, TAS2R4, TAS2R5, TAX1BP1, TBCCD1, TBR1, TBX18, TCAIM, TCF7, TENM2, TERF1, TFAM, TG, TGDS, THAP4, THAP6, THEMIS, THOC1, THSD1, TMA7, TMC5, TMEM108, TMEM130, TMEM140, TMEM158, TMEM178B, TMEM179B, TMEM181, TMEM198, TMEM201, TMEM223, TMEM269, TMEM273, TMEM65, TMEM70, TMEM71, TMEM74, TMEM87B, TMEM89, TMIE, TNP1, TNP2, TNS1, TOPAZ1, TOX, TP53I11, TP73, TPRA1, TPRG1L, TRA2B, TRAF5, TRAM1, TRAPPC11, TREX1, TRHR, TRIL, TRNT1, TRPA1, TSC1, TSHR, TSPAN18, TTC21B, TTC39C, TTC9C, TTK, TTL, TTLL4, TTLL7, TULP4, TXNDC11, TYMS, UBA5, UBE2B, UBE2D1, UBE2H, UBE2U, UBE2W, UBE4B, UBFD1, UBLCP1, UBTD1, UBXN1, UBXN2B, UCN2, UMOD, USO1, USP14, USP37, USP47, UTP15, UTP3, UTRN, VANGL2, VAT1L, VAX1, VDAC1, VEGFC, VGLL3, VPS35L, VPS36, VPS4B, VSIG8, VSTM4, WAPL, WDFY4, WDR17, WDR74, WDR91, WEE2, WFDC1, WLS, WNT10A, WNT6, WRAP73, WWOX, XCR1, XIRP2, XKR9, XPO6, XTBD1, YBX1, YES1, ZBTB1, ZBTB20, ZBTB25, ZBTB3, ZBTB37, ZBTB7C, ZC2HC1B, ZC3H6, ZC3H7A, ZC3H8, ZC3HC1, ZCCHC14, ZDHHC16, ZFAND2B, ZFP69, ZFP69B, ZFPM1, ZFPM2, ZFTA, ZFYVE27, ZKSCAN7, ZMYND12, ZNF142, ZNF197, ZNF35, ZNF408, ZNF445, ZNF469, ZNF488, ZNF521, ZNF648, ZNF654, ZNF660, ZNF684, ZNF691, ZNHIT6
Column: DataSheet3.XLSX-S3a_General_resilience-Unnamed_16; DataSheet2.XLSX-S2b_General_resilience-LOC122905289

Genes (821): ABHD6, ABL2, ABRAXAS1, ABRAXAS2, ACADL, ACOX2, ACSL1, ACSS3, ACTR3B, ADAM7, ADAMTS12, ADCK2, ADCYAP1R1, ADGB, ADGRF1, ADGRF4, ADGRF5, AGPAT5, AKT3, ALKAL1, ALPI, ALX1, AMACR, ANGPTL1, ANK1, ANKH, ANKRD10, ANKRD2, ANKRD66, AOX1, AP3M2, AP5B1, APBB2, AQP1, ARHGAP19, ARHGAP28, ARHGEF19, ARHGEF3, ARHGEF7, ARID1B, ARL5A, ARL5C, ARL8B, ART3, ASB16, ASCC3, ASF1A, ASPHD2, ATF2, ATG5, ATP13A2, ATP2B1, ATP5MC3, ATP5PO, ATP6V1H, ATXN7L3, AVPI1, AXDND1, B3GALT5, B3GAT2, BANF1, BANK1, BBS10, BDH2, BICDL2, BIN1, BIN3, BMP1, BRAF, BRWD1, BTG1, BZW1, C1QTNF3, C7, CACNB1, CACNB4, CALB2, CALML4, CARD6, CARS2, CASP10, CASP3, CASP6, CASP8, CATSPER1, CATSPERT, CAVIN2, CCAR2, CCDC117, CCDC158, CCDC59, CCDC66, CCDC85B, CCDC93, CCER1, CCNC, CCNO, CCSER1, CCT8L2, CD300LG, CDC20, CDC20B, CDC5L, CDCA7L, CDK12, CENPE, CENPU, CEP162, CEP290, CEP83, CEP85L, CFAP144, CFAP20DC, CFAP57, CFAP97D1, CFI, CFL1, CFLAR, CHD1, CHEK2, CHIC2, CHMP7, CHN1, CHN2, CHRM2, CHRNA1, CHRNA6, CHRNA9, CHRNB3, CHRND, CHRNG, CHST4, CIRSR, CISD2, CISD3, CLDN6, CLDN9, CLGN, CLIC5, CLK1, CLN6, CMTR2, CNDP1, CNDP2, CNIH2, COL14A1, COL25A1, COL3A1, COL4A2, COL5A2, COPS4, COQ2, COQ3, CPEB3, CPED1, CPLANE2, CPS1, CPVL, CRADD, CREB5, CRISPLD1, CROCC, CRTAC1, CRYBA4, CRYBB1, CRYZL1, CSGALNACT1, CSRP2, CST6, CTBP2, CTSW, CWC25, CXCL10, CXCL11, CXCL9, CXXC4, DCBLD1, DCN, DDX18, DEFB1, DEFB104B, DEFB105B, DEFB106B, DEFB107B, DEFB108B, DEFB109B, DENND2A, DEPTOR, DHX29, DHX32, DIPK1C, DIS3L2, DKK4, DMTN, DNAH11, DNAJC28, DNASE1, DNASE1L3, DOK2, DONSON, DRAP1, DRC8, DSCC1, DTWD2, DUSP3, DUSP6, DYRK1A, E2F7, EAF2, EBNA1BP2, ECEL1, ECPAS, EDEM1, EDIL3, EDRF1, EEA1, EEF1AKMT2, EFEMP2, EFHD1, EGF, EGR3, EHBP1L1, EIF1AD, EIF4E2, EIF4E3, ELMOD2, ELOB, ELOC, ELOVL1, ELOVL6, EMB, ENPP2, ENPP4, ENPP5, ENTPD4, EPYC, ERBB4, ERC2, ERCC3, ETS2, EXOC6, EXOSC1, EXT1, FABP7, FAM107A, FAM135B, FAM171A2, FAM174A, FAM184A, FAM20B, FAM3D, FAM47E, FAM53B, FAM89B, FAXC, FBXL20, FBXL4, FBXO15, FBXO40, FBXO42, FBXO47, FBXW11, FEM1B, FGF14, FGF17, FGF18, FGFR2, FHIP2B, FHL5, FKBP15, FLACC1, FLNB, FLYWCH1, FLYWCH2, FMNL2, FNTA, FOSL1, FRAT1, FRAT2, FUT9, G6PC3, GAL3ST3, GALNT11, GALNTL5, GAR1, GART, GET1, GFRA2, GHRHR, GIGYF2, GINS4, GK2, GLRX2, GNG10, GOLGA7, GOLGA7B, GOLGB1, GOPC, GPAT3, GPAT4, GPATCH2, GPATCH8, GPM6A, GPR155, GPR27, GPX8, GREM2, GRHL2, GRIN2A, GRM1, GRN, GSX2, GULP1, GZMA, HAPLN1, HBE1, HCFC1R1, HCLS1, HDAC5, HELQ, HELT, HGSNAT, HHAT, HHEX, HLCS, HMGN1, HNF4G, HOGA1, HOOK3, HPS4, HPSE, HR, HROB, HRURF, HSCB, HSDL2, HSF2, HTD2, HYCC1, HYCC2, HYDIN, HYI, IDE, IFNAR1, IFNGR2, IFT38, IGSF5, IKBKB, IL32, IL34, IL6, ILDR1, ING1, ING3, INSIG2, INTS10, IQCB1, IRF2, ITGA11, ITGA2B, ITGBL1, ITPRID1, ITSN1, JAKMIP2, JMJD6, KANSL1L, KAT5, KAT6A, KCND2, KCNH1, KCNJ13, KCNJ6, KCNK2, KCNK7, KCNS2, KCTD18, KCTD6, KDM4A, KERA, KIAA1958, KIF11, KIF26B, KIT, KITLG, KLC2, KMT2C, KREMEN1, KREMEN2, L3MBTL4, LAMA1, LANCL1, LARGE1, LASP1, LCA5L, LCN9, LGI3, LGMN, LIN54, LIN7A, LOXL2, LPAR1, LRIT3, LRRIQ1, LSM12, LTBP3, LUM, LY96, LYPLA1, MAIP1, MAN1A1, MANBA, MAP2, MAP2K5, MAP3K11, MAP3K2, MARCHF5, MARCOL, MARVELD1, MC4R, MCIDAS, MCM9, MCUB, MED1, MED30, MED8, MEFV, MEOX1, MEP1A, METTL23, METTL25, MFAP2, MFSD11, MGAT4C, MGAT4D, MGAT5B, MINDY4, MKRN1, MLLT6, MMP21, MMP25, MMS19, MORN4, MPL, MPP2, MPP3, MRAP2, MROH2B, MRPL13, MRPL15, MRPL42, MRPS18C, MRPS33, MRPS6, MTREX, MTSS2, MUS81, MXRA7, MYC, MYCT1, MYF5, MYF6, MYL1, MYO18B, N4BP2, NAA11, NAA60, NAAA, NAGS, NALCN, NAP1L1, NAV3, NAXD, NCALD, NDUFB2, NDUFB3, NEB, NECAP2, NEFL, NEFM, NEUROD2, NEUROD6, NFKB1, NIF3L1, NIPAL2, NKX6-3, NLRC3, NLRP14, NOAZFP, NPHS2, NPM1, NPM2, NSUN7, NTS, NUDT18, NUDT4, NUP54, NUS1, OGFRL1, OLFM3, OLFML1, OPN5, ORC2, OSBPL8, OSR2, OTOGL, OTULIN, OTULINL, OVCH2, OVOL1, PACS1, PADI1, PADI2, PADI3, PADI4, PADI6, PAQR4, PARP8, PAWR, PCGF2, PCMTD1, PCNX3, PDE1C, PDGFRA, PDHB, PDLIM2, PEBP4, PGAM1, PHACTR1, PHLDA1, PI15, PI4K2A, PIAS1, PIGN, PIP4K2B, PIWIL2, PKIB, PKMYT1, PLA2G12A, PLA2G7, PLAT, PLN, PLPP4, PLXDC1, PLXNC1, PNISR, POC1B, POLB, POLQ, POLR3D, POMK, POP1, POU3F2, PPFIA2, PPFIBP2, PPIL3, PPP1R12A, PPP1R17, PPP1R1B, PPP3CA, PPP3CC, PPY, PRDM1, PRIMPOL, PRKAA1, PROC, PROK2, PRR16, PRSS56, PSD3, PSMB3, PSMG1, PTBP3, PTCHD4, PTGER4, PTGR1, PTH2R, PTN, PTPRF, PTPRQ, PXK, PYY, R3HCC1, R3HCC1L, RAB19, RAB1B, RAB20, RAB32, RAI14, RALGPS2, RANBP17, RAPGEF5, RASSF9, RBFOX1, RBM47, RBMXL2, RCAN2, RCC2, RDH10, REEP4, RELA, RELCH, RGMB, RGS1, RGS13, RGS2, RGS20, RGS21, RGS7, RHOBTB2, RHOH, RIN3, RIPPLY3, RNASEH2C, RNF150, RNF152, RNF170, RO60, ROS1, RPE, RPL19, RPL23, RPL37, RPL7, RPP14, RRH, RRM2B, RRP12, RUNDC3A, RUNX2, RXFP3, SART1, SBSPON, SCARB2, SCGB3A2, SCN7A, SCRN3, SCYL1, SDAD1, SDCCAG8, SDHB, SEC14L1, SEC24B, SEC31A, SEPTIN9, SERINC1, SEZ6L, SF3B2, SF3B3, SFRP5, SFTPC, SGO2, SH2D4A, SHOC1, SHROOM3, SIM1, SIM2, SIPA1, SKOR1, SLC15A2, SLC20A2, SLC24A4, SLC25A27, SLC25A39, SLC31A2, SLC35F1, SLC37A3, SLC39A14, SLC39A8, SLC45A2, SLC46A2, SLC4A1, SLC5A3, SLC6A15, SLC8A3, SLC9B1, SLC9B2, SLCO4C1, SLX4, SMAP1, SMIM19, SMIM23, SMPDL3A, SMYD3, SNX30, SNX32, SOAT1, SOCS2, SON, SORBS3, SOST, SP4, SPAG11B, SPATA17, SPATA21, SPATA4, SPATS2L, SPINK5, SPINK6, SRRD, SRRM2, SRSF2, ST18, ST3GAL3, ST8SIA4, STAC2, STAM2, STARD3, STAU2, STBD1, STK3, STRADB, SUPT3H, SYNE1, SYT1, SYT9, SZRD1, SZT2, TACR3, TAF2, TAFA1, TARS1, TASOR, TAT, TBC1D9, TBX18, TCEA1, TDRD5, TDRD6, TERF1, TEX29, TEX36, TFIP11, THAP1, THAP9, THOC6, TIE1, TIGD7, TIMM21, TLE7, TLX3, TMCC3, TMEFF2, TMEM101, TMEM125, TMEM151A, TMEM167A, TMEM178B, TMEM50B, TMEM70, TMTC2, TMTC3, TMUB2, TNFRSF11A, TNFRSF12A, TNFRSF21, TOMM7, TOR1AIP1, TOR3A, TPST2, TRAK2, TRIL, TRIM6, TRIO, TSHZ1, TSPAN12, TSPAN19, TTC28, TTC3, TTC33, UBE2D3, UBE2N, UBE2W, UBQLNL, UBR5, UBTD1, UBTF, UCHL5, UCP1, UFL1, UGCG, UNC80, UROS, USP45, UTRN, VAC14, VCAN, VDAC3, VGLL2, VPS26C, WDR11, WDR17, WIPF1, WNT16, XBP1, XIRP2, XPO7, XRCC2, XRCC4, YIF1A, ZBTB18, ZCCHC2, ZDHHC16, ZDHHC17, ZFP37, ZFYVE27, ZNF174, ZNF19, ZNF200, ZNF205, ZNF213, ZNF23, ZNF263, ZNF483, ZNF597, ZNF75A, ZNF883, ZNRD2, ZNRF3, ZRANB1, ZSCAN10, ZSCAN32
Column: DataSheet3.XLSX-S3b_Female_reproduction-Unnamed_16; DataSheet2.XLSX-S2c_Female_reproduction-LOC122903730

Genes (913): AAK1, AARS2, ABCC8, ABHD11, ABHD17C, ABI2, ACAN, ACOT11, ACP5, ACTA2, ACTRT3, ADAM23, ADAP1, ADCYAP1, ADGRB3, ADGRF1, ADGRF4, ADGRF5, ADGRG7, ADORA2A, ADRA1B, AEN, AFG3L2, AGFG1, AGPAT4, AIFM3, AK5, AK9, ALDH18A1, ALDH7A1, ALPI, AMOTL1, ANGPTL6, ANGPTL8, ANKH, ANKRD12, ANKRD13A, ANKRD22, ANKRD66, ANKS1A, ANTXR1, AOX1, AP1B1, APC, APCDD1, APLF, APOBEC2, APOBEC4, ARB2A, ARHGAP19, ARHGAP25, ARHGAP28, ARK2C, ARL13B, ARL6, ARMC12, ARPC5, ARRDC2, ASAP3, ASB15, ASPHD2, ASTN1, ATIC, ATP5F1A, ATP6V1B2, ATXN1, ATXN7, AUTS2, B3GALT4, B3GALT5, B3GNT3, B4GALT6, BAG2, BAHCC1, BAK1, BAZ1B, BBS9, BCHE, BCL7B, BCR, BEND6, BICC1, BLTP3A, BMP10, BMP5, BMPER, BMPR2, BNIP5, BRD2, BRINP2, BRPF3, BSND, BTG1, BUD23, C1D, C6, C7, CA8, CABIN1, CABP7, CABYR, CACNA2D3, CAP2, CAPN11, CARD14, CARD6, CARF, CC2D2B, CCBE1, CCDC116, CCDC117, CCDC124, CCDC159, CCDC172, CCDC40, CCDC68, CCHCR1, CCL26, CCN3, CCN4, CCNJL, CD109, CD28, CDC40, CDC45, CDC5L, CDR2, CDSN, CENPW, CEP76, CEP85L, CETN1, CFAP161, CFAP298, CGAS, CGGBP1, CH25H, CHD7, CHEK2, CHMP1B, CHMP2B, CHODL, CHRND, CHRNG, CIDEA, CIMAP2, CLDN11, CLDN3, CLDN4, CLDN5, CLDND1, CLIC5, CLMN, CLTCL1, CLUL1, CNN1, CNOT8, CNR2, COL11A2, COL12A1, COL14A1, COL21A1, COL22A1, COL4A3, COL4A4, COL5A3, COLEC10, COLEC12, COLGALT1, CPLX4, CPO, CPOX, CRKL, CRYBA4, CRYBB1, CRYBB2, CRYBB3, CRYBG3, CSMD3, CSRP1, CUTA, CWC15, CWC27, DAXX, DCBLD1, DCC, DCP2, DDR1, DDX41, DDX43, DEF6, DEPDC5, DEPTOR, DET1, DGCR2, DHCR24, DICER1, DIS3L2, DLC1, DLGAP1, DNAAF5, DNAH5, DNAJC30, DNMT1, DOCK6, DPPA5, DPY19L1, DRC5, DRG1, DSC1, DSCAM, DSCC1, DSG1, DSG2, DSG3, DSG4, DST, DUSP18, DYTN, E2F2, ECEL1, ECHDC1, ECSIT, EDEM3, EEA1, EEF1A1, EEF2K, EFHD1, EGFLAM, EIF3G, EIF4A3, EIF4E2, EIF4ENIF1, ELAVL3, ELOA, ELOF1, EMID1, EMILIN2, ENDOD1, ENDOV, ENO4, ENOSF1, ENPP2, ENPP4, ENPP5, ENTPD1, EPG5, EPHA3, EPHA6, EPOR, ERG, ESRRG, ESS2, ETAA1, ETS2, ETV7, EVA1C, EWSR1, EXOSC1, EXT1, EYS, FABP6, FAM117B, FAM135B, FAM151A, FAM193B, FAM222A, FAM237A, FAM50B, FAM8A1, FANCE, FAS, FASTKD2, FAXDC2, FBXL12, FBXO48, FCHO1, FIG4, FKBP5, FKBP6, FKBP9, FN1, FRAT1, FRAT2, FUCA1, FYB1, FZD9, GAA, GABRR3, GAL3ST1, GALE, GALNT10, GALNT17, GAS2L1, GC, GEMIN5, GET4, GFPT1, GFRA1, GFRAL, GGT1, GGT5, GIGYF2, GIT2, GKN1, GKN2, GMPR, GMPS, GNAL, GNAZ, GOPC, GPER1, GPR146, GPR15, GPR160, GPR6, GRHL3, GRIK2, GRIP1, GRK3, GRM4, GSC, GSC2, GTF2H4, GUCD1, HAND1, HAPLN3, HAS2, HAUS1, HCRTR2, HDAC2, HDAC4, HDDC2, HELB, HEY2, HIC2, HINT3, HIP1, HMGA1, HMGA2, HMGCL, HMGCLL1, HPS4, HPS5, HS3ST2, HS3ST5, HSCB, HSD17B8, HSP90AB1, HSPA12A, HTR1A, HTR1F, ICA1L, ID3, IFI30, IFNLR1, IGFN1, IGSF5, IGSF6, IL12B, IL12RB1, IL16, IL22RA1, ILRUN, IMPA2, INPP5J, INSL3, IP6K3, IPO9, IQCN, IQUB, IRAK3, IRS1, ISG20, ITPR3, JAK3, JUND, KANK2, KBTBD2, KCNAB1, KCNC1, KCNJ13, KCNJ15, KCNMA1, KCNN1, KCNQ5, KCTD10, KCTD18, KDM1B, KHDC3L, KHDRBS2, KIAA0408, KIAA0825, KIAA1671, KIF13A, KIFC1, KLF7, KLHL22, KREMEN1, L3MBTL4, LAD1, LAMA1, LAMA3, LAMC1, LAMC2, LARP1, LCA5L, LCOR, LDLR, LEMD2, LGSN, LHFPL5, LHFPL7, LIFR, LIMK2, LIPA, LIPK, LIPM, LIPN, LLPH, LMAN1, LMOD1, LMOD2, LNP1, LPIN2, LPL, LRFN2, LRMDA, LRRC30, LRRC31, LRRC34, LRRC75B, LRRIQ4, LSM4, LTBP1, LYPLA2, LZTR1, LZTS1, MAIP1, MAL2, MAP1S, MAP3K4, MAPK1, MAPK13, MAPK14, MARCKS, MAST3, MCC, MDFIC, MDH1B, MED30, MEIS1, MEP1A, MESD, METTL24, METTL27, METTL4, METTL9, MEX3C, MFAP3, MFF, MICAL1, MICALL2, MIS18A, MLN, MLXIPL, MMAB, MME, MMS19, MORC2, MPPE1, MPV17L2, MREG, MROH2B, MROH7, MRPL13, MRPL14, MRPL37, MRPL40, MRPL46, MRPS11, MTCL1, MTCL3, MTO1, MUC21, MVK, MYMX, MYNN, MYO18B, MYO1H, MYOD1, MYOM1, MYOM3, NAPG, NAV1, NBEAL1, NCF2, NCOA7, NDC80, NDRG1, NDUFA5, NDUFV2, NEFH, NF2, NFKBIE, NFU1, NFYA, NGEF, NHLRC1, NIBAN1, NIBAN3, NIPAL3, NIPSNAP1, NIT2, NMNAT2, NPFFR2, NPSR1, NPTX1, NSMAF, NSMCE2, NSUN3, NSUN5, NT5C3A, NT5E, NUDT3, NUDT4, NUP153, NUS1, NXNL1, OARD1, ODAD3, OLFM2, OLIG1, OLIG2, OPN5, OSBP2, OSBPL1A, OSMR, OTOA, OTOG, OTULIN, OTULINL, PACRG, PACSIN1, PARD3B, PARS2, PATZ1, PAXBP1, PCP4, PDE4C, PDLIM1, PES1, PFDN6, PGAM1, PGLS, PGPEP1, PHAX, PHC3, PHF1, PHLDA3, PI4KA, PID1, PIEZO2, PIGK, PIK3AP1, PIK3IP1, PIK3R2, PIN1, PISD, PITHD1, PIWIL3, PKP1, PLA2G3, PLA2G7, PLCH1, PLCXD3, PLG, PLN, PLPPR2, PMAIP1, PNLIPRP1, PNLIPRP3, PNPLA1, PNRC2, POLR3E, POM121C, POU1F1, POU5F1, PPARD, PPIL2, PPIL6, PPM1F, PPP4R1, PRELID3A, PRICKLE2, PRIM2, PRKAA1, PRKAR1B, PRKCI, PRKCSH, PRKN, PROKR1, PRR14L, PRR16, PRSS56, PSMB8, PSMB9, PSMD6, PSMG2, PSMG4, PSORS1C2, PSTPIP2, PTCHD4, PTGER4, PTP4A1, PTPN2, PTPRK, PTPRM, PWWP2A, PXDC1, RAB12, RAB23, RAB27B, RAB2A, RAB31, RAB36, RAB3A, RAB3D, RALBP1, RAPH1, RASL10A, RAX, RBM24, RCAN2, RCAN3, RDH8, REEP5, RGL1, RGL2, RGL3, RHBDD1, RHBDD3, RICTOR, RIMS1, RING1, RIOX2, RNF146, RNF180, RNF185, RNF2, RNF213, RNF217, ROS1, RPL10A, RPL11, RPL18A, RPL37, RPS10, RPS18, RPTOR, RRP12, RSPH14, RSPO3, RUNX2, RXRB, SAAL1, SACK1B, SAMD7, SAP30L, SCARF2, SCUBE3, SDF2L1, SDR42E2, SEC11C, SEC62, SELENOM, SEPTIN5, SERGEF, SERPIND1, SESN3, SETBP1, SEZ6L, SFI1, SFRP1, SFTA2, SGCD, SGCZ, SGK1, SGO2, SGSH, SGSM1, SHFL, SHISA4, SHISAL2B, SHTN1, SIGLEC15, SKIL, SLC14A1, SLC14A2, SLC17A5, SLC18A1, SLC18B1, SLC22A2, SLC22A23, SLC22A3, SLC25A1, SLC25A27, SLC26A11, SLC26A8, SLC27A1, SLC29A1, SLC2A12, SLC33A1, SLC35B2, SLC35E4, SLC35F1, SLC39A7, SLC4A4, SLC5A5, SLC7A14, SLF1, SLIT1, SMAD4, SMARCA4, SMCHD1, SMG7, SMIM29, SMIM40, SMPD2, SMTN, SNAP29, SNORC, SNRPC, SNRPD3, SNTB1, SNX14, SORBS1, SPAG16, SPAM1, SPATS1, SPATS2L, SPC24, SPDEF, SPECC1L, SPIRE1, SPMIP10, SQLE, SREK1IP1, SRP19, SRPK1, SRRD, SRSF10, SSBP3, ST3GAL1, ST6GALNAC3, ST6GALNAC5, STAMBPL1, STARD5, STMND1, STPG1, STRIT1, STX19, STX1A, SUN1, SUPT3H, SUSD2, SWSAP1, SWT1, SYNE3, SYNGAP1, SYNJ1, TAAR1, TAAR9, TAF11, TAF2, TAFA5, TAP1, TAP2, TBC1D16, TBC1D22A, TBL2, TBPL1, TBX18, TCEA3, TCF19, TCF21, TCF4, TCN2, TCP11, TCTN3, TDRD6, TEAD3, TENM3, TFAM, TFAP2B, TFAP2D, TFG, TFIP11, TG, TGIF1, THEMIS, THOC5, THOC7, TIAM1, TLNRD1, TM4SF20, TMBIM4, TMC3, TMEM151B, TMEM191C, TMEM205, TMEM221, TMEM229A, TMEM270, TMEM45A, TMEM61, TMEM63B, TMEM9, TMPRSS15, TNFRSF21, TNNI1, TNNT2, TOMM70, TOP3B, TOX, TPD52L1, TPH1, TPMT, TPST2, TRAPPC8, TREM2, TREML1, TREML2, TRIB1, TRIM50, TRIO, TRMT11, TRMT1L, TRPV4, TSPAN16, TSPO2, TSSK2, TTC1, TTC22, TTC27, TTC28, TTC33, TTC39C, TTC4, TTR, TUBB6, TULP1, TWIST2, TWSG1, TXNDC2, TYMS, TYW5, UBE2D1, UBE2L3, UBE2N, UBE3B, UBL5, UBLCP1, UBTD1, UBXN2B, UFD1, UNC13A, UNC5CL, UNC5D, UNCX, UPB1, URB1, USH1C, USH2A, USP24, VAPA, VARS2, VGLL2, VGLL3, VNN1, VPS37D, VPS52, WASF1, WASHC5, WASL, WDR12, WDR46, XBP1, YDJC, YES1, YPEL1, YWHAH, ZBTB22, ZBTB24, ZBTB9, ZDBF2, ZDHHC16, ZFAND2A, ZFPM2, ZMAT4, ZNF280B, ZNF317, ZNF436, ZNF451, ZNF532, ZNF559, ZNF572, ZNF653, ZNF654, ZNF74, ZNF76, ZNF846, ZNRF3
Column: DataSheet1.XLSX-S1a_Immune_Response_All-Unnamed_16; DataSheet2.XLSX-S2a_Immune_Response-Whole_population_All

Genes (750): AAK1, ABCA1, ABCG1, ABHD1, ABHD2, ABHD3, ACAN, ACER2, ACOXL, ACP1, ACP2, ACSBG1, ACVR2A, ADAM19, ADAMTS18, ADAMTS7, ADAMTSL1, ADD2, ADIRF, ADRA2B, ADSL, ADSS1, AEN, AFM, AGBL2, AGPS, AHNAK2, AKAP8, AKAP8L, AKT1, AKT3, ALAD, ALB, ALDOB, ALK, ALLC, ALPK3, AMDHD1, ANAPC1, ANKRD17, ANKRD27, ANKRD53, ANKRD54, ANTXR1, ANXA3, ANXA4, AP1B1, AREG, ARFGAP2, ARHGAP12, ARHGAP8, ARHGEF33, ARHGEF7, ARID5A, ARK2C, ARMC6, ASAP3, ASCC2, ASPG, ASTL, ATL2, ATP13A1, ATP5F1A, ATP6V1B1, ATRAID, B3GALT5, BABAM2, BAIAP2L2, BAZ2B, BCL2L11, BMAL2, BMPR1A, BMS1, BRD4, BSPRY, BUB1, C1QTNF4, C2CD2, C9, CA6, CABP7, CAD, CAMTA1, CAPRIN2, CAPZA3, CARD10, CASP14, CCDC121, CCDC141, CCDC38, CCDC7, CCDC82, CCDC91, CD207, CDC25A, CDC26, CDC42EP1, CDC42EP3, CDCA4, CDCP1, CDK17, CDKL4, CEBPA, CEBPG, CEBPZ, CEBPZOS, CELF1, CEP170, CEP170B, CEP89, CFAP299, CFAP54, CGREF1, CHADL, CHCHD5, CHRNA3, CHRNA5, CHRNB4, CIAO1, CIB2, CKAP2L, CLBA1, CLCN6, CLEC3A, CLEC3B, CLEC4F, CLYBL, CMPK2, CNDP1, CNDP2, CNR2, COL4A1, COL4A2, COLEC11, COPE, CPT1A, CRABP1, CRTC3, CSGALNACT2, CSPG5, CTNNA2, CTSH, CUL2, CUL3, CWC22, CXCL6, CXCL8, CYFIP2, DAB2, DAPL1, DCBLD1, DCDC2C, DDB2, DDX17, DDX49, DEFB108B, DEFB109B, DENND4C, DENND5B, DET1, DHRS3, DHX30, DHX57, DIPK1C, DMC1, DNAH5, DNAJA2, DNAJA4, DNAJB7, DNAJC10, DNAJC11, DNAJC5G, DOCK10, DOK1, DPY19L3, DRG1, DSCAM, DUSP18, DUSP19, DUSP2, DUSP26, DYSF, E2F2, E2F7, EGFLAM, EIF2B4, EIF3L, EIF4ENIF1, ELK3, ELOA, ELP6, EMC2, EMID1, EML4, EML5, ENO1, EP300, EPC1, EPG5, EPGN, EPHX3, EREG, ERG, ERGIC2, ETFDH, ETS2, EVA1A, EWSR1, EXOSC7, FAAP24, FAHD2A, FAM110C, FAM180B, FAM227A, FAM25A, FANCI, FBLN7, FGF5, FGFR1OP2, FHIT, FIGLA, FKBP14, FKBP15, FKBP7, FLRT2, FNBP4, FNDC4, FNDC9, FNIP2, FOXN3, FRAS1, FRZB, FSTL5, FUCA1, FYB1, GAL, GAL3ST1, GALE, GALM, GALNT1, GALNT13, GALR3, GARIN3, GAS2L1, GASK1B, GATA6, GCAT, GCFC2, GCKR, GCNT1, GEMIN6, GFPT1, GGA1, GGACT, GLRB, GLUD1, GMCL1, GOLIM4, GOPC, GPAT2, GPATCH1, GPM6A, GPN1, GPR157, GPR183, GPT2, GRHL3, GRIA2, GRID1, GRIN3A, GRM8, GTF2A1, GTF3C2, HACL2, HAL, HAPLN3, HAUS1, HAUS6, HAVCR1, HAVCR2, HDHD2, HDHD3, HK2, HMGCL, HNMT, HNRNPLL, HOMER3, HTRA2, HYKK, ID3, IDH3A, IER3IP1, IFIT5, IFNLR1, IFT172, IGHMBP2, IGSF5, IL1A, IL1B, IL1RN, IL22RA1, IL36RN, IL38, INF2, INO80C, INPP5J, INTS13, IPO8, IQGAP1, IREB2, IRS2, ISG20, ITFG1, ITK, ITPR2, ITPRIPL1, JRKL, KATNAL2, KBTBD4, KCNB2, KCNG3, KCNIP3, KCNJ15, KCNJ4, KCNV2, KDELR3, KHK, KIAA0930, KIAA1143, KIAA1958, KIAA2013, KIF15, KIF26A, KIF26B, KIF5B, KLHL21, KLHL42, KREMEN1, KRTCAP3, KYNU, L3MBTL2, LARS2, LCA5L, LCN9, LDB3, LGALS1, LGALS2, LIFR, LIMK2, LINGO2, LMO3, LOXL3, LPAR2, LRP1B, LRP3, LRP5, LRRC4C, LRRTM1, LRRTM4, LSM11, LTA4H, LTBP1, LYPLA2, MADD, MAFF, MAK16, MAL, MALL, MAML2, MAN1A1, MANSC4, MAP4, MAP4K3, MARCHF1, MBD5, MCHR1, MED21, MED7, MERTK, MFGE8, MFN2, MIB1, MICALL1, MMRN2, MON1B, MORC2, MORF4L1, MORN2, MPV17, MRGPRD, MRGPRF, MRPL1, MRPL19, MRPL21, MRPL33, MRPL50, MRPS35, MRTFA, MTA3, MTCH2, MTHFD2L, MTHFR, MTLN, MTMR2, MTMR3, MTURN, MXD1, MYBPC3, MYOM3, NAF1, NAGK, NALCN, NAV3, NCAPH, NCKAP1, NDUFAF7, NDUFS3, NEFH, NETO2, NEURL3, NF2, NFU1, NIPAL3, NIPAL4, NIPSNAP1, NMB, NOD1, NOL12, NOTCH3, NPHP1, NPPA, NPPB, NPY1R, NPY5R, NR1H3, NRBP1, NRG1, NRP1, NT5C1B, NTN4, NUDCD1, NUDT19, NUDT7, NUP160, NUP35, NUP50, NUS1, NXPH2, OPN4, ORC4, OSBP2, OSBPL6, OSMR, OVCH1, PACSIN3, PAIP2B, PARD3, PARVG, PATZ1, PAX8, PBX4, PCCA, PCP4, PCSK5, PDCD10, PDCD5, PDE11A, PDE3A, PDE8A, PDE9A, PDGFC, PES1, PGAP4, PHF13, PHF21B, PHKB, PICK1, PIK3C2G, PIK3C3, PIK3IP1, PIKFYVE, PITHD1, PJVK, PKP4, PLA2G3, PLA2G6, PLCZ1, PLD4, PLEKHA3, PLEKHA5, PLEKHA8, PLIN2, PLOD1, PLPPR1, PNRC2, POFUT3, POLE3, POLE4, POLG, POLR1B, POLR2F, PPFIBP1, PPID, PPM1G, PPP3R2, PPP6R3, PRDM15, PRDM8, PREB, PRKD3, PRKRA, PROM2, PRPF4, PRR15, PRR30, PRR5, PRUNE2, PSD4, PSMA4, PSMC3, PSTPIP2, PTH2R, PTHLH, PTPMT1, PTPRJ, PUM3, QPCT, RANGAP1, RAPGEF2, RAPSN, RASGEF1A, RASGRF1, RASGRP3, RASL10A, RASSF6, RBKS, RBM45, RBX1, RCAN3, RDH14, REP15, RERE, RERGL, RET, RFK, RFX3, RGS3, RHBDD3, RHPN2, RICTOR, RLBP1, RMDN2, RNF122, RNF144A, RNF183, RNF185, RNF20, ROS1, RPL11, RPRD1A, RPRM, RPS6, RPS7, RRAGA, RSAD2, RSPH1, RTL6, RXFP1, SAXO1, SCRN1, SDCCAG8, SEC11A, SEL1L, SELENOM, SEMA4F, SERPINI1, SERPINI2, SESTD1, SETBP1, SGCD, SGSM3, SH2D7, SH3YL1, SHISAL1, SHLD2, SIGLEC15, SINHCAF, SIPA1L3, SIVA1, SKIC8, SKOR2, SLC14A1, SLC14A2, SLC16A12, SLC16A8, SLC1A6, SLC20A1, SLC24A2, SLC25A17, SLC28A1, SLC30A3, SLC31A1, SLC31A2, SLC35E4, SLC35F1, SLC37A1, SLC39A11, SLC39A13, SLC39A6, SLC45A1, SLC46A2, SLC5A6, SLC7A10, SLC7A9, SLCO1C1, SMAD2, SMARCC1, SMCO2, SMIM38, SMTN, SMYD3, SNCG, SNRNP200, SNRNP27, SNRPF, SNTG1, SNX17, SNX30, SORCS1, SOS1, SOX10, SOX30, SOX9, SPI1, SPOPL, SRSF10, SRSF7, ST13, STARD7, STK38L, STON2, STPG1, SUGP2, SULT6B1, SUPT7L, SYCE1L, SYDE1, TACR1, TANC1, TBC1D2B, TCEA3, TCF23, TCN2, TDRD12, TEKTL1, TENM3, TERF1, TESMIN, TEX261, TEX29, TFF1, TFF2, TFF3, THAP3, THG1L, THOC5, TIMD4, TKTL2, TM7SF3, TM9SF2, TMA16, TMEM127, TMEM144, TMEM158, TMEM178A, TMEM179, TMEM184B, TMEM42, TMEM74, TMEM87B, TMPRSS3, TMTC1, TMTC4, TNFRSF1B, TNFRSF8, TNRC6B, TPCN2, TRHR, TRIM54, TRIML1, TRIML2, TSHR, TSHZ1, TSLIG3A, TTC27, TTC8, TTI2, TTL, TTN, UBAC2, UBASH3A, UCN, UMODL1, UTRN, VAT1L, VAX2, VLDLR, VPS13D, WAPL, WDR17, WDR31, WDR49, WDR73, WDR88, WDSUB1, WIPF3, XPNPEP3, YPEL5, ZBBX, ZBTB21, ZBTB42, ZC3H6, ZC3H7B, ZC3H8, ZDHHC3, ZFP37, ZFP42, ZFPM2, ZIC2, ZIC5, ZMAT5, ZNF189, ZNF24, ZNF385B, ZNF396, ZNF397, ZNF436, ZNF502, ZNF512, ZNF513, ZNF527, ZNF569, ZNF570, ZNF592, ZNF638, ZNF774, ZNF883, ZNRF2, ZSCAN2, ZSCAN30
Column: DataSheet1.XLSX-S1b_Immune_Response_Black-Unnamed_16; DataSheet2.XLSX-S2a_Immune_Response-Black_color_type

Paper: PMC11272623 (part 1 of 2)
